Gene lists read by software from the paper's tables and supplementary files (Rummagene). Names were converted to human gene symbols, whatever the organism studied; row order is not kept.

Genes (1807): A1BG, A2M, AAAS, AAK1, AAMP, ABAT, ABCA1, ABCB1, ABCB6, ABCB7, ABCC1, ABCC4, ABCD1, ABCD2, ABCF1, ABHD12, ABL1, ABL2, ABO, ABR, ACAD8, ACCS, ACD, ACE, ACE2, ACER3, ACKR1, ACKR2, ACKR3, ACKR5, ACO1, ACOD1, ACP5, ACR, ACSS2, ACTB, ACTG1, ACTN1, ACTN2, ACTN4, ACVR1, ADA, ADAM10, ADAM17, ADAM8, ADAMTS12, ADAMTS13, ADAMTS18, ADAMTS2, ADAR, ADCY2, ADCY7, ADGRE2, ADGRE5, ADIPOQ, ADM, ADORA1, ADORA2A, ADORA2B, ADORA3, ADRA1A, ADRA2A, ADRA2B, ADRA2C, ADSL, ADTRP, AFAP1L2, AFM, AGER, AGFG1, AGT, AGTR1, AGTR2, AGTRAP, AHCY, AHI1, AHR, AHSG, AICDA, AIF1, AIM2, AIMP1, AK3, AKAP1, AKAP10, AKNA, AKR1A1, AKR1B1, AKT1, ALAS2, ALB, ALDH7A1, ALDOA, ALK, ALLC, ALOX12, ALOX15, ALOX5, ALOX5AP, AMBP, AMH, ANG, ANGPT1, ANGPT2, ANKHD1, ANKHD1-EIF4EBP3, ANO6, ANPEP, ANXA1, ANXA13, ANXA2, ANXA4, ANXA5, ANXA6, ANXA8, AOAH, AOC3, AP3B1, APBB3, APC, APEX1, APLN, APLNR, APLP2, APOA1, APOA2, APOA4, APOD, APOE, APOH, APOL1, APOL3, APOOL, APP, APPL1, APPL2, AQP4, AR, ARCN1, AREL1, ARG1, ARID5B, ARIH1, ARRB1, ARRB2, ARSI, ARSL, ASH1L, ASIP, ASL, ASPRV1, ASXL1, ASZ1, ATAT1, ATF4, ATM, ATN1, ATP2A1, ATP2A2, ATP2A3, ATP6AP2, ATP7A, ATR, ATRN, AVP, AXL, AZU1, B2M, B3GALNT1, B3GAT1, B4GALT1, BAAT, BAP1, BBS9, BCAR1, BCAR3, BCHE, BCL2L1, BCL6, BCL6B, BCL7B, BCR, BCS1L, BDH2, BDKRB1, BDKRB2, BDNF, BIRC2, BIRC3, BLNK, BLOC1S1, BLOC1S2, BLOC1S3, BLOC1S4, BLOC1S6, BLZF1, BMAL1, BMP2, BMP6, BMPR1B, BRAF, BRCA1, BRD2, BRD4, BRPF3, BRS3, BSG, BST1, BTK, C12orf43, C1GALT1C1, C1QBP, C1QTNF1, C1QTNF12, C1QTNF3, C2CD4A, C2CD4B, C3, C3AR1, C4A, C4B, C4BPB, C4B_2, C5, C5AR1, C5AR2, CA1, CA2, CABIN1, CAD, CALCA, CALCRL, CALM1, CALM2, CALM3, CALR, CAMK1D, CAMK4, CAMP, CANT1, CAPZA1, CAPZA2, CAPZB, CARD16, CARD18, CARMIL1, CASP1, CASP12, CASP3, CASP4, CASP5, CASP8, CASP9, CAT, CAV1, CBL, CBLIF, CBX5, CCDC88A, CCL1, CCL11, CCL13, CCL14, CCL15, CCL16, CCL17, CCL18, CCL19, CCL2, CCL20, CCL21, CCL22, CCL23, CCL24, CCL25, CCL26, CCL28, CCL3, CCL3L1, CCL3L3, CCL4, CCL4L2, CCL5, CCL7, CCL8, CCN2, CCN3, CCN4, CCNA2, CCR1, CCR2, CCR3, CCR4, CCR5, CCR7, CCRL2, CCS, CD109, CD14, CD163, CD177, CD180, CD19, CD2, CD209, CD274, CD2AP, CD34, CD36, CD38, CD4, CD40, CD40LG, CD44, CD47, CD48, CD55, CD59, CD5L, CD6, CD63, CD68, CD69, CD74, CD82, CD83, CD8A, CD9, CD96, CDAN1, CDC37L1, CDC42, CDCA7L, CDH5, CDHR2, CDK19, CDK4, CDKN3, CDO1, CDSN, CEACAM1, CEACAM5, CEBPA, CEBPB, CEL, CELA1, CELA2A, CERS6, CFD, CFI, CFTR, CHAT, CHI3L1, CHIA, CHID1, CHMP2B, CHRM3, CHST1, CHST2, CHST4, CHUK, CIB1, CIITA, CLCN7, CLEC1B, CLEC3B, CLEC4M, CLEC7A, CLIC1, CLOCK, CLTRN, CLU, CMA1, CMAS, CMIP, CMKLR1, CNR1, CNR2, COL11A2, COL1A1, COL1A2, COL2A1, COL3A1, COL4A1, COL4A2, COL5A1, COL6A1, COMP, COPE, CORO1B, CP, CPA3, CPAP, CPB2, CPE, CPOX, CPQ, CR2, CREB1, CREB3L3, CREM, CRH, CRHBP, CRIPTO3, CRP, CRTAC1, CRTAP, CRX, CRYGC, CRYGD, CSF1, CSF1R, CSF2, CSF3, CSPG4, CSRNP1, CSRP1, CSRP3, CST3, CTLA4, CTRL, CTSA, CTSB, CTSC, CTSG, CTSL, CTSW, CUEDC2, CUX1, CX3CL1, CXCL1, CXCL10, CXCL11, CXCL13, CXCL17, CXCL2, CXCL3, CXCL5, CXCL6, CXCL8, CXCL9, CXCR2, CXCR3, CXCR4, CXCR6, CYB5R1, CYBA, CYBB, CYBRD1, CYCS, CYGB, CYLD, CYP19A1, CYP1A2, CYP26B1, CYP2C19, CYP2D6, CYP3A4, CYP3A5, CYP4F11, CYP4F2, CYP4F3, CYRIB, CYSLTR1, CYTIP, DAB2IP, DAPK3, DCN, DCPS, DDIT3, DDT, DDX19A, DDX46, DDX53, DECR1, DEFB114, DES, DGKA, DGKB, DGKD, DGKE, DGKG, DGKH, DGKI, DGKK, DGKQ, DGKZ, DHODH, DHX16, DHX9, DIO3, DKC1, DLD, DMRT1, DMTN, DNAH8, DNASE1, DNER, DNM1L, DNMT3B, DOCK1, DOCK11, DOCK6, DOCK8, DOCK9, DPEP1, DPP4, DPYS, DROSHA, DTNBP1, DUOXA1, DUOXA2, DUSP28, DUSP5, DYRK3, EBP, ECD, ECM1, EDA, EDN1, EDNRA, EDNRB, EEF1A2, EGF, EGFR, EGR1, EHD1, EHD2, EHD3, EHHADH, EHMT1, EIF2AK1, ELANE, ELAVL1, ELF3, ENAH, ENDOD1, ENG, ENO3, ENPEP, ENPP3, ENPP4, ENPP7, ENTPD1, ENTPD2, EP300, EPAS1, EPCAM, EPHA2, EPHA3, EPHB2, EPO, EPRS1, EPS15L1, ERAP1, ERAP2, ERAS, ERBB2, ERCC2, ERFE, ERG, ERN1, ERRFI1, ESR1, ETS1, EVA1C, F10, F11, F11R, F12, F13A1, F13B, F2, F2R, F2RL1, F2RL2, F2RL3, F3, F5, F7, F8, F9, FABP2, FABP4, FAM3B, FAM3C, FANCA, FANCD2, FAS, FASN, FASTK, FBL, FBLN1, FBN1, FBXL5, FCER1G, FCGR2A, FCGR2B, FCGR3A, FCGR3B, FDXR, FECH, FEM1A, FER, FERMT3, FEV, FFAR2, FFAR3, FFAR4, FGA, FGB, FGF2, FGF23, FGG, FIBP, FLNA, FLOT2, FLT1, FLT3, FLT4, FLVCR1, FN1, FNDC4, FOLH1, FOLR2, FOS, FOXA2, FOXF1, FOXJ1, FOXP1, FOXP3, FPR1, FPR2, FPR3, FRK, FTH1, FTL, FTO, FURIN, FUT1, FUT3, FUT4, FUT7, FUZ, FXN, FYN, FZD6, G6PD, GABPA, GAD2, GAK, GAL, GALNS, GAN, GAS6, GAST, GATA1, GATA2, GATA3, GATA4, GATA5, GATA6, GBA1, GBP5, GC, GCG, GCKR, GCLC, GCNT2, GDF15, GEN1, GFAP, GFER, GGCX, GGT1, GGT5, GGTLC1, GGTLC3, GH1, GHRL, GHSR, GJA1, GLP1R, GLS, GNA11, GNA12, GNA13, GNA14, GNA15, GNAQ, GNAS, GNB1, GNE, GNG2, GNPAT, GOLGB1, GOLPH3, GOT1, GP1BA, GP1BB, GP2, GP5, GP6, GP9, GPER1, GPR17, GPR31, GPR32, GPR33, GPR42, GPR68, GPRC5B, GPS2, GPSM3, GPT, GPX1, GPX4, GRN, GSDMD, GSTM1, GTF2H5, GTPBP2, GUCY1A1, GZMB, H2BC1, H3-3A, H3-3B, H3C1, H3C10, H3C11, H3C12, H3C13, H3C14, H3C15, H3C2, H3C3, H3C4, H3C6, H3C7, H3C8, HABP2, HABP4, HAMP, HAS1, HAS2, HAT1, HAVCR2, HBA1, HBA2, HBB, HBD, HBE1, HBG1, HBG2, HCK, HDAC1, HDAC2, HDAC4, HDAC5, HDAC9, HEPH, HEY2, HFE, HGF, HGS, HIF1A, HJV, HK1, HLA-A, HLA-B, HLA-C, HLA-DPA1, HLA-DPB1, HLA-DRB1, HLA-E, HMG20B, HMGB1, HMGB2, HMGCR, HMGN4, HMOX1, HNF1A, HNF4A, HNRNPA0, HOXB5, HP, HPGDS, HPN, HPR, HPS4, HPS5, HPS6, HPSE, HRC, HRG, HRH1, HRH4, HS3ST5, HSD17B6, HSPA5, HSPB1, HSPG2, HTRA2, HYAL1, HYAL2, HYAL3, ICAM1, ICAM4, IDO1, IDUA, IFI16, IFI44, IFIH1, IFIT1, IFITM1, IFITM3, IFNA1, IFNA10, IFNA13, IFNA14, IFNA16, IFNA17, IFNA2, IFNA21, IFNA4, IFNA5, IFNA6, IFNA7, IFNA8, IFNB1, IFNG, IGF1, IGF1R, IGF2, IGFBP4, IGFBP7, IGH, IK, IKBKB, IKBKG, IKZF2, IKZF3, IL10, IL10RB, IL12B, IL13, IL15, IL16, IL17A, IL17B, IL17C, IL17D, IL17F, IL17RA, IL17RB, IL17RC, IL17RE, IL18, IL18R1, IL18RAP, IL1A, IL1B, IL1R1, IL1R2, IL1RAP, IL1RN, IL2, IL20, IL20RB, IL21, IL22, IL22RA2, IL23A, IL23R, IL25, IL27, IL2RA, IL31RA, IL33, IL33R, IL34, IL36A, IL36B, IL36G, IL36R, IL36RN, IL37, IL38, IL3RA, IL4, IL5, IL5RA, IL6, IL6R, IL6ST, IL7, IL7R, IL9, ILK, IMPACT, INS, INSRR, IQGAP1, IRAG1, IRAK2, IREB2, IRF1, IRF2, IRF3, IRF7, IRF9, IRGM, ISG15, ISG20, ISL1, ISLR, ITCH, ITGA2, ITGA2B, ITGA5, ITGAL, ITGAM, ITGAX, ITGB2, ITGB3, ITGB6, ITIH3, ITIH4, ITPK1, ITPR1, ITPR2, ITPR3, IVD, JAK1, JAK2, JMJD1C, JUN, KARS1, KDM1A, KDM5B, KDM6B, KDR, KIT, KLF2, KLF4, KLK1, KLK15, KLK2, KLK3, KLK4, KLKB1, KLRC1, KLRG1, KNG1, KPNA6, KRT1, KRT10, KRT12, KRT16, KRT18, KRT20, KRT31, LAMP2, LAMP3, LAT, LBP, LBR, LCK, LCN2, LCP2, LCT, LDHD, LDLR, LEFTY2, LEP, LEPR, LGALS3, LGALS3BP, LGALS9, LHFPL2, LIAS, LILRA5, LIPA, LIPE, LITAF, LMAN1, LNPEP, LNPK, LOC102723407, LOC102724197, LOC102724971, LOX, LOXL3, LPA, LPAR2, LPL, LPO, LRFN5, LRP1, LRP2, LRRC19, LSAMP, LTA4H, LTB4R, LTB4R2, LTF, LXN, LY6E, LY6G6F, LY75, LY86, LY96, LYN, LYPD4, LYZ, MACIR, MAFF, MAFG, MAFK, MAGED2, MANF, MAP2K3, MAP2K7, MAP6, MAPK1, MAPK13, MAPK14, MAPK3, MAPK7, MAPK8, MAPKAPK2, MARCHF3, MARCHF8, MARCKSL1, MARS1, MAS1, MATK, MAX, MB, MBL2, MBTPS1, MBTPS2, MCF2L, MCF2L2, MCHR2, MCL1, MCPH1, MDK, MEF2C, MEFV, MEP1A, MEP1B, MERTK, MET, METAP1, METRNL, MFHAS1, MFN2, MGLL, MGST2, MIA, MICAL1, MIF, MLN, MME, MMEL1, MMP12, MMP2, MMP25, MMP26, MMP8, MMP9, MMRN1, MNT, MOG, MOK, MPIG6B, MPL, MPO, MPZ, MRC1, MRGPRD, MS4A1, MS4A10, MS4A2, MSMP, MSR1, MSX2, MT-CO1, MT-CO2, MT2A, MTFMT, MTG1, MTHFR, MTOR, MTR, MTSS2, MUC1, MUC5AC, MVK, MX1, MYC, MYCBP2, MYD88, MYH9, MYL12A, MYL9, MYO1E, MYOCD, NAA10, NAAA, NAIP, NANOS2, NAPEPLD, NAPSA, NBEAL2, NBL1, NBPF3, NCAM1, NCKIPSD, NCOA4, NCR3, NDFIP1, NDST1, NECTIN1, NECTIN2, NEFL, NELFCD, NELFE, NEU1, NFAM1, NFATC3, NFATC4, NFE2, NFE2L1, NFE2L2, NFKB1, NFKB2, NFKBIA, NFKBID, NFKBIZ, NFRKB, NFX1, NHLRC2, NINL, NKRF, NLN, NLRC3, NLRC4, NLRP1, NLRP10, NLRP12, NLRP2, NLRP3, NLRP4, NLRP6, NLRP7, NLRP9, NLRX1, NMI, NOC2L, NOCT, NOD1, NOD2, NOS1, NOS2, NOS3, NOTCH1, NOTCH2, NOX1, NOX4, NPC1, NPC1L1, NPEPPS, NPFF, NPPB, NPS, NPY4R, NPY4R2, NPY5R, NR1D1, NR1D2, NR1H3, NR1H4, NR1I2, NR3C1, NR3C2, NR4A3, NRP1, NRROS, NT5C2, NT5E, NTNG1, NTPCR, NTS, NUPR1, NUSAP1, OAS1, OAS2, OASL, OCA2, ODAM, OGG1, OLA1, OLR1, OMA1, OPN1MW, OPN1MW2, OPN1MW3, OPN1SW, OPRD1, OPRM1, ORM1, ORM2, OSM, OSMR, OTOR, OTULIN, OXT, P2RX1, P2RX2, P2RX3, P2RX4, P2RX5, P2RX6, P2RX7, P2RY1, P2RY12, PABPC4, PACC1, PADI4, PAEP, PAFAH1B1, PAFAH2, PAGR1, PAK1, PALS1, PANK2, PAPSS2, PARK7, PARN, PARP1, PARP3, PARP4, PARP9, PBK, PCDH7, PCSK1N, PCSK9, PCYOX1L, PDCD1, PDCD4, PDE2A, PDE3A, PDE4A, PDE5A, PDF, PDGFA, PDGFB, PDGFC, PDGFD, PDGFRA, PDGFRB, PDGFRL, PDPK1, PDPN, PEAR1, PECAM1, PF4, PF4V1, PGF, PGLYRP1, PGLYRP2, PHACTR2, PHB1, PHB2, PHF21A, PIEZO1, PIK3AP1, PIK3C2A, PIK3CA, PIK3CB, PIK3CD, PIK3CG, PIK3R1, PIK3R5, PIK3R6, PIKFYVE, PIP, PITRM1, PJA2, PKD2L1, PKM, PLA1A, PLA2G15, PLA2G1B, PLA2G2A, PLA2G2D, PLA2G2E, PLA2G4B, PLA2G4C, PLA2G6, PLA2G7, PLAA, PLAAT4, PLAT, PLAU, PLAUR, PLCG2, PLD3, PLD4, PLEK, PLEKHA1, PLG, PLGRKT, PLP1, PLSCR1, PLXNA2, PMCH, PMEL, PNMA1, PODXL, POLB, POLG, POMC, PON1, PPA1, PPARA, PPARD, PPARG, PPBP, PPIA, PPIB, PPIG, PPP1CA, PPRC1, PRAME, PRCP, PRDX2, PRDX5, PREP, PRF1, PRG4, PRH1, PRH2, PRKAA1, PRKAA2, PRKAB1, PRKACA, PRKACB, PRKACG, PRKAR1A, PRKAR1B, PRKAR2A, PRKAR2B, PRKCA, PRKCB, PRKCD, PRKCE, PRKCG, PRKCH, PRKCQ, PRKCZ, PRKD1, PRKG1, PROC, PROCR, PROK2, PROS1, PROZ, PRTN3, PSAP, PSEN1, PSEN2, PSMA1, PSMA6, PSMB4, PSMD1, PSTPIP1, PTAFR, PTEN, PTGDR, PTGER1, PTGER2, PTGER3, PTGER4, PTGES, PTGFR, PTGIR, PTGIS, PTGS1, PTGS2, PTN, PTPN1, PTPN11, PTPN12, PTPN2, PTPN6, PTPRC, PTPRJ, PTX3, PUM3, PXK, PYCARD, PYDC2, QSOX1, RAB27A, RAB27B, RAB38, RAB5A, RAC1, RAD51B, RAD51C, RAF1, RAP2B, RAPGEF1, RAPGEF5, RARRES2, RASGRP1, RB1, RBM45, RBPJ, RBSN, RCOR1, RDX, REEP5, REG3A, REG3G, REL, RELA, RELB, REM1, REN, RET, RETN, RGS14, RHOD, RICTOR, RIGI, RIOX1, RIOX2, RIPK2, RNMT, RNPC3, ROBO3, RORA, ROS1, RPGR, RPS19, RPS6KA1, RPS6KA4, RPS6KA5, RPS6KB1, RRAS, RRM2, RSAD2, RTEL1, RTN1, RTN2, RTN4, RUNX2, S100A12, S100A8, S100A9, S100B, S1PR3, SAA1, SAGE1, SAR1A, SBNO2, SCAI, SCCPDH, SCG2, SCG3, SCGB1A1, SCN10A, SCN9A, SCPEP1, SCT, SCUBE1, SCUBE2, SCYL1, SCYL3, SDC1, SECTM1, SEH1L, SELE, SELENOP, SELENOS, SELP, SELPLG, SEMA7A, SEMG1, SEMG2, SEPTIN9, SERPINA1, SERPINA10, SERPINA3, SERPINA4, SERPINA5, SERPINB7, SERPINC1, SERPIND1, SERPINE1, SERPINE2, SERPINF1, SERPINF2, SERPING1, SESN2, SETD2, SETD6, SF3B1, SGCA, SGCE, SGMS1, SGPL1, SGSH, SH2B1, SH2B2, SH2B3, SH2D3A, SH2D3C, SHARPIN, SHBG, SHC1, SHH, SHPK, SIGLEC1, SIGLEC10, SIK1, SIM2, SIRPA, SIRT1, SKAP2, SLAMF8, SLC11A1, SLC11A2, SLC14A1, SLC15A1, SLC15A2, SLC19A1, SLC1A5, SLC22A12, SLC25A1, SLC25A10, SLC25A20, SLC25A3, SLC26A3, SLC26A5, SLC27A5, SLC33A1, SLC39A1, SLC3A2, SLC40A1, SLC4A1, SLC4A2, SLC5A2, SLC6A1, SLC6A19, SLC6A20, SLC6A8, SLC7A11, SLC7A2, SLTM, SLURP1, SMAD1, SMAD3, SMARCB1, SMIM10L2A, SMPD1, SMPD3, SMPDL3B, SNCA, SOAT1, SOCS3, SOCS5, SOD1, SOD2, SOX14, SOX3, SP1, SPACA9, SPAG5, SPAG9, SPANXB1, SPARC, SPATA2, SPECC1, SPHK1, SPP1, SPP2, SPR, SRA1, SRC, SRF, SRGN, SRY, SSTR4, STAB1, STARD7, STAT1, STAT3, STAT5B, STEAP1B, STING1, STK26, STK39, STON1-GTF2A1L, STS, STT3A, STXBP1, STXBP2, STXBP3, SUCNR1, SWI5, SYAP1, SYK, SYNPR, SYTL4, TAC1, TAC4, TACR1, TAF8, TAGLN2, TAL1, TAPBP, TAT, TBC1D23, TBK1, TBXA2R, TBXAS1, TBXT, TCFL5, TCIRG1, TCN2, TEK, TERT, TET2, TEX264, TF, TFPI, TFPI2, TFR2, TFRC, TG, TGFB1, TGFB2, TGFB3, TGM2, THBD, THBS1, THBS2, THEMIS2, THOP1, TICAM1, TICAM2, TIMP1, TIMP3, TINF2, TIPARP, TIPE2, TIRAP, TLE1, TLE2, TLE3, TLE4, TLN1, TLR1, TLR10, TLR2, TLR3, TLR4, TLR5, TLR6, TLR7, TLR8, TLR9, TM4SF5, TMIGD3, TMPRSS11A, TMPRSS11D, TMPRSS2, TMPRSS4, TMPRSS6, TMSB4X, TMX3, TNF, TNFAIP3, TNFAIP6, TNFRSF1A, TNFRSF1B, TNFRSF25, TNFRSF4, TNFSF10, TNFSF14, TNFSF4, TNIP1, TNIP2, TNIP3, TNNI3, TNNT1, TOLLIP, TOMM40, TOR4A, TP53, TP53INP2, TPCN2, TPI1, TPO, TPST1, TRADD, TREH, TREM1, TREM2, TREML1, TREX1, TRIL, TRIM21, TRPC3, TRPC6, TRPC7, TRPV1, TRPV4, TSBP1, TSLP, TSPAN2, TSPAN32, TSPAN33, TSPAN8, TSPO, TTN, TTR, TUBA4A, TUBB1, TUSC2, TWIST1, TWNK, TXNIP, TYRO3, UBASH3B, UBXN11, UCN, UGCG, UMOD, UROD, USF2, USP18, USP9X, VAMP7, VASP, VAV1, VAV2, VAV3, VCAM1, VCL, VDR, VEGFA, VEGFB, VEGFC, VEGFD, VHL, VIL1, VIM, VIPR1, VKORC1, VNN1, VPS33A, VPS33B, VPS35, VPS45, VPS51, VTI1B, VTN, VWF, WAS, WDR1, WDTC1, WFDC1, WLS, WNT3A, WNT5A, XAF1, XCL1, XCL2, XCR1, XIAP, XK, XPNPEP2, XPO1, YES1, YWHAE, YWHAQ, YWHAZ, ZC3H12A, ZFAND5, ZFP36, ZFPM1, ZFPM2, ZFYVE9, ZGLP1, ZGPAT, ZNF385A, ZNF469, ZNF580, ZNF687, ZP3, ZYX
Column: 41598_2024_58037_MOESM2_ESM.xlsx-gene_lists_combined-input; 41598_2024_58037_MOESM2_ESM.xlsx-gene_lists_combined-SymbolNCBI

Genes (1790): A1BG, A2M, AAAS, AAK1, AAMP, ABAT, ABCA1, ABCB1, ABCB6, ABCB7, ABCC1, ABCC4, ABCD1, ABCD2, ABCF1, ABHD12, ABL1, ABL2, ABO, ABR, ACAD8, ACCS, ACD, ACE, ACE2, ACER3, ACKR1, ACKR2, ACKR3, ACKR5, ACO1, ACOD1, ACP5, ACR, ACSS2, ACTB, ACTG1, ACTN1, ACTN2, ACTN4, ACVR1, ADA, ADAM10, ADAM17, ADAM8, ADAMTS12, ADAMTS13, ADAMTS18, ADAMTS2, ADAR, ADCY2, ADCY7, ADGRE2, ADGRE5, ADIPOQ, ADM, ADORA1, ADORA2A, ADORA2B, ADORA3, ADRA1A, ADRA2A, ADRA2B, ADRA2C, ADSL, ADTRP, AFAP1L2, AFM, AGER, AGFG1, AGT, AGTR1, AGTR2, AGTRAP, AHCY, AHI1, AHR, AHSG, AICDA, AIF1, AIM2, AIMP1, AK3, AKAP1, AKAP10, AKNA, AKR1A1, AKR1B1, AKT1, ALAS2, ALB, ALDH7A1, ALDOA, ALK, ALLC, ALOX12, ALOX15, ALOX5, ALOX5AP, AMBP, AMH, ANG, ANGPT1, ANGPT2, ANKHD1, ANKHD1-EIF4EBP3, ANO6, ANPEP, ANXA1, ANXA13, ANXA2, ANXA4, ANXA5, ANXA6, ANXA8, AOAH, AOC3, AP3B1, APBB3, APC, APEX1, APLN, APLNR, APLP2, APOA1, APOA2, APOA4, APOD, APOE, APOH, APOL1, APOL3, APOOL, APP, APPL1, APPL2, AQP4, AR, AREL1, ARG1, ARID5B, ARIH1, ARRB1, ARRB2, ARSI, ARSL, ASH1L, ASIP, ASL, ASPRV1, ASXL1, ASZ1, ATAT1, ATF4, ATM, ATN1, ATP2A1, ATP2A2, ATP2A3, ATP6AP2, ATP7A, ATR, ATRN, AVP, AXL, AZU1, B2M, B3GALNT1, B3GAT1, B4GALT1, BAAT, BAP1, BBS9, BCAR1, BCAR3, BCHE, BCL2L1, BCL6, BCL6B, BCL7B, BCR, BCS1L, BDH2, BDKRB1, BDKRB2, BDNF, BIRC2, BIRC3, BLNK, BLOC1S1, BLOC1S2, BLOC1S3, BLOC1S4, BLOC1S6, BLZF1, BMAL1, BMP2, BMP6, BMPR1B, BRAF, BRCA1, BRD2, BRD4, BRPF3, BRS3, BSG, BST1, BTK, C12orf43, C1GALT1C1, C1QBP, C1QTNF1, C1QTNF12, C1QTNF3, C2CD4A, C2CD4B, C3, C3AR1, C4A, C4B, C4BPB, C5, C5AR1, C5AR2, CA1, CA2, CABIN1, CAD, CALCA, CALCRL, CALM1, CALM2, CALM3, CALR, CAMK1D, CAMK4, CAMP, CANT1, CAPZA1, CAPZA2, CAPZB, CARD16, CARD18, CARMIL1, CASP1, CASP3, CASP4, CASP5, CASP8, CASP9, CAT, CAV1, CBL, CBLIF, CBX5, CCDC88A, CCL1, CCL11, CCL13, CCL14, CCL15, CCL16, CCL17, CCL18, CCL19, CCL2, CCL20, CCL21, CCL22, CCL23, CCL24, CCL25, CCL26, CCL28, CCL3, CCL3L3, CCL4, CCL4L2, CCL5, CCL7, CCL8, CCN2, CCN3, CCN4, CCNA2, CCR1, CCR2, CCR3, CCR4, CCR5, CCR7, CCRL2, CCS, CD109, CD14, CD163, CD177, CD180, CD19, CD2, CD209, CD274, CD2AP, CD34, CD36, CD38, CD4, CD40, CD40LG, CD44, CD47, CD48, CD55, CD59, CD5L, CD6, CD63, CD68, CD69, CD74, CD82, CD83, CD8A, CD9, CD96, CDAN1, CDC37L1, CDC42, CDCA7L, CDH5, CDHR2, CDK19, CDK4, CDKN3, CDO1, CDSN, CEACAM1, CEACAM5, CEBPA, CEBPB, CEL, CELA1, CELA2A, CERS6, CFD, CFI, CFTR, CHAT, CHI3L1, CHIA, CHID1, CHMP2B, CHRM3, CHST1, CHST2, CHST4, CHUK, CIB1, CIITA, CLCN7, CLEC1B, CLEC3B, CLEC4M, CLEC7A, CLIC1, CLOCK, CLTRN, CLU, CMA1, CMAS, CMIP, CMKLR1, CNR1, CNR2, COL11A2, COL1A1, COL1A2, COL2A1, COL3A1, COL4A1, COL4A2, COL5A1, COL6A1, COMP, COPE, CORO1B, CP, CPA3, CPAP, CPB2, CPE, CPOX, CPQ, CR2, CREB1, CREB3L3, CREM, CRH, CRHBP, CRIPTO3, CRP, CRTAC1, CRTAP, CRX, CRYGC, CRYGD, CSF1, CSF1R, CSF2, CSF3, CSPG4, CSRNP1, CSRP1, CSRP3, CST3, CTLA4, CTRL, CTSA, CTSB, CTSC, CTSG, CTSL, CTSW, CUEDC2, CUX1, CX3CL1, CXCL1, CXCL10, CXCL11, CXCL13, CXCL17, CXCL2, CXCL3, CXCL5, CXCL6, CXCL8, CXCL9, CXCR2, CXCR3, CXCR4, CXCR6, CYB5R1, CYBA, CYBB, CYBRD1, CYCS, CYGB, CYLD, CYP19A1, CYP1A2, CYP26B1, CYP2C19, CYP2D6, CYP3A4, CYP3A5, CYP4F11, CYP4F2, CYP4F3, CYRIB, CYSLTR1, CYTIP, DAB2IP, DAPK3, DCN, DCPS, DDIT3, DDT, DDX19A, DDX46, DDX53, DECR1, DEFB114, DES, DGKA, DGKB, DGKD, DGKE, DGKG, DGKH, DGKI, DGKK, DGKQ, DGKZ, DHODH, DHX16, DHX9, DIO3, DKC1, DLD, DMRT1, DMTN, DNAH8, DNASE1, DNER, DNM1L, DNMT3B, DOCK1, DOCK11, DOCK6, DOCK8, DOCK9, DPEP1, DPP4, DPYS, DROSHA, DTNBP1, DUOXA1, DUOXA2, DUSP28, DUSP5, DYRK3, EBP, ECD, ECM1, EDA, EDN1, EDNRA, EDNRB, EEF1A2, EGF, EGFR, EGR1, EHD1, EHD2, EHD3, EHHADH, EHMT1, EIF2AK1, ELANE, ELAVL1, ELF3, ENAH, ENDOD1, ENG, ENPEP, ENPP3, ENPP4, ENPP7, ENTPD1, ENTPD2, EP300, EPAS1, EPCAM, EPHA2, EPHA3, EPHB2, EPO, EPRS1, EPS15L1, ERAP1, ERAP2, ERAS, ERBB2, ERCC2, ERFE, ERG, ERN1, ERRFI1, ESR1, ETS1, EVA1C, F10, F11, F11R, F12, F13A1, F13B, F2, F2R, F2RL1, F2RL2, F2RL3, F3, F5, F7, F8, F9, FABP2, FABP4, FAM3B, FAM3C, FANCA, FANCD2, FAS, FASN, FASTK, FBL, FBLN1, FBN1, FBXL5, FCER1G, FCGR2A, FCGR2B, FCGR3A, FCGR3B, FDXR, FECH, FEM1A, FER, FERMT3, FEV, FFAR2, FFAR3, FFAR4, FGA, FGB, FGF2, FGF23, FGG, FIBP, FLNA, FLOT2, FLT1, FLT3, FLT4, FLVCR1, FN1, FNDC4, FOLH1, FOLR2, FOS, FOXA2, FOXF1, FOXJ1, FOXP1, FOXP3, FPR1, FPR2, FPR3, FRK, FTH1, FTL, FTO, FURIN, FUT1, FUT3, FUT4, FUT7, FUZ, FXN, FYN, FZD6, G6PD, GABPA, GAD2, GAK, GAL, GALNS, GAN, GAS6, GAST, GATA1, GATA2, GATA3, GATA4, GATA5, GATA6, GBA1, GBP5, GC, GCG, GCKR, GCLC, GCNT2, GDF15, GEN1, GFAP, GFER, GGCX, GGT1, GGT5, GGTLC1, GGTLC3, GH1, GHRL, GHSR, GJA1, GLP1R, GLS, GNA11, GNA12, GNA13, GNA14, GNA15, GNAQ, GNAS, GNB1, GNG2, GNPAT, GOLGB1, GOLPH3, GOT1, GP1BA, GP1BB, GP2, GP5, GP6, GP9, GPER1, GPR17, GPR31, GPR32, GPR33, GPR42, GPR68, GPRC5B, GPS2, GPSM3, GPT, GPX1, GPX4, GRN, GSDMD, GSTM1, GTF2H5, GTPBP2, GUCY1A1, GZMB, H2BC1, H3-3A, H3-3B, H3C1, H3C10, H3C11, H3C12, H3C13, H3C14, H3C15, H3C2, H3C3, H3C4, H3C6, H3C7, H3C8, HABP2, HABP4, HAMP, HAS1, HAS2, HAT1, HAVCR2, HBA1, HBA2, HBB, HBD, HBE1, HBG1, HBG2, HCK, HDAC1, HDAC2, HDAC4, HDAC5, HDAC9, HEPH, HEY2, HFE, HGF, HGS, HIF1A, HJV, HK1, HLA-A, HLA-B, HLA-C, HLA-DPA1, HLA-DPB1, HLA-DRB1, HLA-E, HMG20B, HMGB1, HMGB2, HMGCR, HMGN4, HMOX1, HNF1A, HNF4A, HNRNPA0, HOXB5, HP, HPGDS, HPN, HPR, HPS4, HPS5, HPS6, HPSE, HRC, HRG, HRH1, HRH4, HS3ST5, HSD17B6, HSPA5, HSPB1, HSPG2, HTRA2, HYAL1, HYAL2, HYAL3, ICAM1, ICAM4, IDO1, IDUA, IFI16, IFI44, IFIH1, IFIT1, IFITM1, IFITM3, IFNA1, IFNA10, IFNA13, IFNA14, IFNA16, IFNA17, IFNA2, IFNA21, IFNA4, IFNA5, IFNA6, IFNA7, IFNA8, IFNB1, IFNG, IGF1, IGF1R, IGF2, IGFBP4, IGFBP7, IK, IKBKB, IKBKG, IKZF2, IKZF3, IL10, IL10RB, IL12B, IL13, IL15, IL16, IL17A, IL17B, IL17C, IL17D, IL17F, IL17RA, IL17RB, IL17RC, IL17RE, IL18, IL18R1, IL18RAP, IL1A, IL1B, IL1R1, IL1R2, IL1RAP, IL1RN, IL2, IL20, IL20RB, IL21, IL22, IL22RA2, IL23A, IL23R, IL25, IL27, IL2RA, IL31RA, IL33, IL33R, IL34, IL36A, IL36B, IL36G, IL36R, IL36RN, IL37, IL38, IL3RA, IL4, IL5, IL5RA, IL6, IL6R, IL6ST, IL7, IL7R, IL9, ILK, IMPACT, INS, INSRR, IQGAP1, IRAG1, IRAK2, IREB2, IRF1, IRF2, IRF3, IRF7, IRF9, IRGM, ISG15, ISG20, ISL1, ISLR, ITCH, ITGA2, ITGA2B, ITGA5, ITGAL, ITGAM, ITGAX, ITGB2, ITGB3, ITGB6, ITIH3, ITIH4, ITPK1, ITPR1, ITPR2, ITPR3, IVD, JAK1, JAK2, JMJD1C, JUN, KARS1, KDM1A, KDM5B, KDM6B, KDR, KIT, KLF2, KLF4, KLK1, KLK15, KLK2, KLK3, KLK4, KLKB1, KLRC1, KLRG1, KNG1, KPNA6, KRT1, KRT10, KRT12, KRT16, KRT18, KRT20, KRT31, LAMP2, LAMP3, LAT, LBP, LBR, LCK, LCN2, LCP2, LCT, LDHD, LDLR, LEFTY2, LEP, LEPR, LGALS3, LGALS3BP, LGALS9, LHFPL2, LIAS, LILRA5, LIPA, LIPE, LITAF, LMAN1, LNPEP, LNPK, LOX, LOXL3, LPA, LPAR2, LPL, LPO, LRFN5, LRP1, LRP2, LRRC19, LSAMP, LTA4H, LTB4R, LTB4R2, LTF, LXN, LY6E, LY6G6F, LY75, LY86, LY96, LYN, LYPD4, LYZ, MACIR, MAFF, MAFG, MAFK, MAGED2, MANF, MAP2K3, MAP2K7, MAP6, MAPK1, MAPK13, MAPK14, MAPK3, MAPK7, MAPK8, MAPKAPK2, MARCHF3, MARCHF8, MARCKSL1, MARS1, MAS1, MATK, MAX, MB, MBL2, MBTPS1, MBTPS2, MCF2L, MCF2L2, MCHR2, MCL1, MCPH1, MDK, MEF2C, MEFV, MEP1A, MEP1B, MERTK, MET, METAP1, METRNL, MFHAS1, MFN2, MGLL, MGST2, MIA, MICAL1, MIF, MLN, MME, MMEL1, MMP12, MMP2, MMP25, MMP26, MMP8, MMP9, MMRN1, MNT, MOG, MOK, MPIG6B, MPL, MPO, MPZ, MRC1, MRGPRD, MS4A1, MS4A10, MS4A2, MSMP, MSR1, MSX2, MT2A, MTFMT, MTG1, MTHFR, MTOR, MTSS2, MUC1, MUC5AC, MVK, MX1, MYC, MYCBP2, MYD88, MYH9, MYL12A, MYL9, MYO1E, MYOCD, NAAA, NAIP, NANOS2, NAPEPLD, NAPSA, NBEAL2, NBPF3, NCAM1, NCKIPSD, NCOA4, NCR3, NDFIP1, NDST1, NECTIN1, NECTIN2, NEFL, NELFCD, NELFE, NEU1, NFAM1, NFATC3, NFATC4, NFE2, NFE2L1, NFE2L2, NFKB1, NFKB2, NFKBIA, NFKBID, NFKBIZ, NFRKB, NFX1, NHLRC2, NINL, NKRF, NLN, NLRC3, NLRC4, NLRP1, NLRP10, NLRP12, NLRP2, NLRP3, NLRP4, NLRP6, NLRP7, NLRP9, NLRX1, NMI, NOC2L, NOCT, NOD1, NOD2, NOS1, NOS2, NOS3, NOTCH1, NOTCH2, NOX1, NOX4, NPC1, NPC1L1, NPEPPS, NPFF, NPPB, NPS, NPY4R, NPY4R2, NPY5R, NR1D1, NR1D2, NR1H3, NR1H4, NR1I2, NR3C1, NR3C2, NR4A3, NRP1, NRROS, NT5C2, NT5E, NTNG1, NTPCR, NTS, NUPR1, NUSAP1, OAS1, OAS2, OASL, OCA2, ODAM, OGG1, OLA1, OLR1, OMA1, OPN1MW, OPN1MW2, OPN1MW3, OPN1SW, OPRD1, OPRM1, ORM1, ORM2, OSM, OSMR, OTOR, OTULIN, OXT, P2RX1, P2RX2, P2RX3, P2RX4, P2RX5, P2RX6, P2RX7, P2RY1, P2RY12, PABPC4, PACC1, PADI4, PAEP, PAFAH1B1, PAFAH2, PAGR1, PAK1, PALS1, PANK2, PAPSS2, PARK7, PARN, PARP1, PARP3, PARP4, PARP9, PBK, PCDH7, PCSK1N, PCSK9, PCYOX1L, PDCD1, PDCD4, PDE2A, PDE3A, PDE4A, PDE5A, PDF, PDGFA, PDGFB, PDGFC, PDGFD, PDGFRA, PDGFRB, PDGFRL, PDPK1, PDPN, PEAR1, PECAM1, PF4, PF4V1, PGF, PGLYRP1, PGLYRP2, PHACTR2, PHB1, PHB2, PHF21A, PIEZO1, PIK3AP1, PIK3C2A, PIK3CA, PIK3CB, PIK3CD, PIK3CG, PIK3R1, PIK3R5, PIK3R6, PIKFYVE, PIP, PITRM1, PJA2, PKD2L1, PKM, PLA1A, PLA2G15, PLA2G1B, PLA2G2A, PLA2G2D, PLA2G2E, PLA2G4B, PLA2G4C, PLA2G6, PLA2G7, PLAA, PLAAT4, PLAT, PLAU, PLAUR, PLCG2, PLD3, PLD4, PLEK, PLEKHA1, PLG, PLGRKT, PLP1, PLSCR1, PLXNA2, PMCH, PMEL, PNMA1, PODXL, POLB, POLG, POMC, PON1, PPA1, PPARA, PPARD, PPARG, PPBP, PPIA, PPIB, PPIG, PPP1CA, PPRC1, PRAME, PRCP, PRDX2, PRDX5, PREP, PRF1, PRG4, PRH1, PRH2, PRKAA1, PRKAA2, PRKAB1, PRKACA, PRKACB, PRKACG, PRKAR1A, PRKAR1B, PRKAR2A, PRKAR2B, PRKCA, PRKCB, PRKCD, PRKCE, PRKCG, PRKCH, PRKCQ, PRKCZ, PRKD1, PRKG1, PROC, PROCR, PROK2, PROS1, PROZ, PRTN3, PSAP, PSEN1, PSMA1, PSMA6, PSMB4, PSMD1, PSTPIP1, PTAFR, PTEN, PTGDR, PTGER1, PTGER2, PTGER3, PTGER4, PTGES, PTGFR, PTGIR, PTGIS, PTGS1, PTGS2, PTN, PTPN1, PTPN11, PTPN12, PTPN2, PTPN6, PTPRC, PTPRJ, PTX3, PUM3, PXK, PYCARD, PYDC2, QSOX1, RAB27A, RAB27B, RAB38, RAB5A, RAC1, RAD51B, RAD51C, RAF1, RAP2B, RAPGEF1, RAPGEF5, RARRES2, RASGRP1, RB1, RBM45, RBPJ, RBSN, RCOR1, RDX, REEP5, REG3A, REG3G, REL, RELA, RELB, REM1, REN, RET, RETN, RGS14, RHOD, RICTOR, RIGI, RIOX1, RIOX2, RIPK2, RNMT, RNPC3, ROBO3, RORA, ROS1, RPGR, RPS19, RPS6KA1, RPS6KA4, RPS6KA5, RPS6KB1, RRAS, RRM2, RSAD2, RTEL1, RTN1, RTN2, RTN4, RUNX2, S100A12, S100A8, S100A9, S100B, S1PR3, SAA1, SAGE1, SAR1A, SBNO2, SCAI, SCCPDH, SCG2, SCG3, SCGB1A1, SCN10A, SCN9A, SCPEP1, SCT, SCUBE1, SCUBE2, SCYL1, SCYL3, SDC1, SECTM1, SEH1L, SELE, SELENOP, SELENOS, SELP, SELPLG, SEMA7A, SEMG1, SEMG2, SEPTIN9, SERPINA1, SERPINA10, SERPINA3, SERPINA4, SERPINA5, SERPINB7, SERPINC1, SERPIND1, SERPINE1, SERPINE2, SERPINF1, SERPINF2, SERPING1, SESN2, SETD2, SETD6, SF3B1, SGCA, SGCE, SGMS1, SGPL1, SGSH, SH2B1, SH2B2, SH2B3, SH2D3A, SH2D3C, SHARPIN, SHBG, SHC1, SHH, SHPK, SIGLEC1, SIGLEC10, SIK1, SIM2, SIRPA, SIRT1, SKAP2, SLAMF8, SLC11A1, SLC11A2, SLC14A1, SLC15A1, SLC15A2, SLC19A1, SLC1A5, SLC22A12, SLC25A1, SLC25A10, SLC25A20, SLC25A3, SLC26A3, SLC26A5, SLC27A5, SLC33A1, SLC39A1, SLC3A2, SLC40A1, SLC4A1, SLC4A2, SLC5A2, SLC6A1, SLC6A19, SLC6A20, SLC6A8, SLC7A11, SLC7A2, SLTM, SLURP1, SMAD1, SMAD3, SMARCB1, SMIM10L2A, SMPD1, SMPD3, SMPDL3B, SNCA, SOAT1, SOCS3, SOCS5, SOD1, SOX14, SOX3, SP1, SPACA9, SPAG5, SPAG9, SPANXB1, SPARC, SPATA2, SPECC1, SPHK1, SPP1, SPP2, SPR, SRA1, SRC, SRF, SRGN, SRY, SSTR4, STAB1, STARD7, STAT1, STAT3, STAT5B, STEAP1B, STING1, STK26, STK39, STON1-GTF2A1L, STS, STT3A, STXBP1, STXBP2, STXBP3, SUCNR1, SWI5, SYAP1, SYK, SYNPR, SYTL4, TAC1, TAC4, TACR1, TAF8, TAGLN2, TAL1, TAPBP, TAT, TBC1D23, TBK1, TBXA2R, TBXAS1, TBXT, TCFL5, TCIRG1, TCN2, TEK, TERT, TET2, TEX264, TF, TFPI, TFPI2, TFR2, TFRC, TG, TGFB1, TGFB2, TGFB3, TGM2, THBD, THBS1, THBS2, THEMIS2, THOP1, TICAM1, TICAM2, TIMP1, TIMP3, TINF2, TIPARP, TIPE2, TIRAP, TLE1, TLE2, TLE3, TLE4, TLN1, TLR1, TLR10, TLR2, TLR3, TLR4, TLR5, TLR6, TLR7, TLR8, TLR9, TM4SF5, TMIGD3, TMPRSS11A, TMPRSS11D, TMPRSS2, TMPRSS4, TMPRSS6, TMSB4X, TMX3, TNF, TNFAIP3, TNFAIP6, TNFRSF1A, TNFRSF1B, TNFRSF25, TNFRSF4, TNFSF10, TNFSF14, TNFSF4, TNIP1, TNIP2, TNIP3, TNNI3, TNNT1, TOLLIP, TOMM40, TOR4A, TP53, TP53INP2, TPCN2, TPI1, TPO, TPST1, TRADD, TREH, TREM1, TREM2, TREML1, TREX1, TRIL, TRIM21, TRPC3, TRPC6, TRPC7, TRPV1, TRPV4, TSBP1, TSLP, TSPAN2, TSPAN32, TSPAN33, TSPAN8, TSPO, TTN, TTR, TUBA4A, TUBB1, TUSC2, TWIST1, TWNK, TXNIP, TYRO3, UBASH3B, UBXN11, UCN, UGCG, UMOD, UROD, USF2, USP18, USP9X, VAMP7, VASP, VAV1, VAV2, VAV3, VCAM1, VCL, VDR, VEGFA, VEGFB, VEGFC, VEGFD, VHL, VIL1, VIM, VIPR1, VKORC1, VNN1, VPS33A, VPS33B, VPS35, VPS45, VPS51, VTI1B, VTN, VWF, WAS, WDR1, WDTC1, WFDC1, WLS, WNT3A, WNT5A, XAF1, XCL1, XCL2, XCR1, XIAP, XK, XPNPEP2, XPO1, YES1, YWHAE, YWHAQ, YWHAZ, ZC3H12A, ZFAND5, ZFP36, ZFPM1, ZFPM2, ZFYVE9, ZGLP1, ZGPAT, ZNF385A, ZNF469, ZNF580, ZNF687, ZP3, ZYX
Column: 41598_2024_58037_MOESM2_ESM.xlsx-gene_lists_combined-ENSG_ID

Paper: PMC11169442
